Gene lists read by software from the paper's tables and supplementary files (Rummagene). Names were converted to human gene symbols, whatever the organism studied; row order is not kept.

Genes (8): CA1, CA2, CA3, CA4, CA5A, CA6, CA7, PCYT1A
Column: polymers-13-02644.nxml--Sample; polymers-13-02644.nxml--Designation
Caption: [9]. For cellulose esters, this effect is observed against the background of free volumeconstancy (**Table 3**)  Free volume characteristics of water-free CA samplesCA1CA2CA3CA4CA5CA6CA7CTA

Paper: PMC8398463
